Paper: PMC12186594
Gene lists read by software from the paper's tables and supplementary files (Rummagene). Names were converted to human gene symbols, whatever the organism studied; row order is not kept.

Column: ALL-80-1757-s001.docx-1-Gene_Symbol
Genes (146): ADAM12, ADGRG3, ADM, AEBP1, AGR3, ALDH1A3, AQP5, AQP9, ASPRV1, AURKB, BCL2A1, BIRC5, C11orf96, CALML5, CAMK2N1, CCDC80, CCL3, CDC20, CDKN1A, CFAP144, CFAP210, CFAP95, CLDN11, CMTM2, CNFN, COL17A1, COL18A1, COL6A2, COL6A3, CPA4, CPLANE1, CSF3R, CSTB, CTHRC1, CXCL1, CXCL12, CXCL5, CXCL8, CXCR1, CYP2B6, CYSRT1, DRC1, DRC7, DUSP5, DYDC1, EFHC1, EFHC2, EMP1, EPHX3, EREG, ERN2, FGFBP1, FHAD1, FPR1, FRMPD2, G0S2, GJB2, GK5, GNA15, GSTA1, GSTA2, HBEGF, HOATZ, ID2, IFITM2, IL1B, IL1R2, IL1RN, IL33R, KIF21A, KLK10, KLK6, KLK7, KRT13, KRT14, KRT16, KRT17, KRT24, KRT5, KRT6A, KRT6B, LMNB1, LY6D, LYPD3, MAL, MCM7, MKI67, MME, MNS1, MXD1, MYBL2, NBEA, NCCRP1, NPHP1, NUCB2, PDGFRB, PDZK1IP1, PHGDH, PHLDA1, PLA2G10, PLAC8, PLAUR, PLK1, POSTN, PROK2, PRSS27, PTGFR, PTGS2, PTTG1, RAC2, RAET1L, RGS2, RHCG, RRM2, S100A14, S100A2, S100A9, SBSN, SDCCAG8, SEMA5A, SLC2A3, SMIM14, SPRR1B, SPRR2A, SPRR2D, SPRR2E, SPRR2F, SPRR3, SRGN, SRM, SRPX, SSPN, STATH, SYTL2, TFF3, TMEM150C, TMEM213, TMEM231, TMPRSS11E, TMT1A, TPX2, TUBA1C, TUBB, TUBB6, TYMS, ZC3H6

Column: ALL-80-1757-s001.docx-1-Ensembl_Gene_ID
Genes (146): ADAM12, ADGRG3, ADM, AEBP1, AGR3, ALDH1A3, AQP5, AQP9, AURKB, BCL2A1, BIRC5, C11orf96, CALML5, CAMK2N1, CCDC80, CCL3, CDC20, CDKN1A, CFAP144, CFAP210, CFAP95, CHD9NB, CLDN11, CMTM2, CNFN, COL17A1, COL18A1, COL6A2, COL6A3, CPA4, CPLANE1, CSF3R, CSTB, CTHRC1, CXCL1, CXCL12, CXCL5, CXCL8, CXCR1, CYP2B6, CYSRT1, DRC1, DRC7, DUSP5, DYDC1, EFHC1, EFHC2, EMP1, EPHX3, EREG, ERN2, FGFBP1, FHAD1, FPR1, FRMPD2, G0S2, GJB2, GK5, GNA15, GSTA1, GSTA2, HBEGF, HOATZ, ID2, IFITM2, IL1B, IL1R2, IL1RN, IL33R, KIF21A, KLK10, KLK6, KLK7, KRT13, KRT14, KRT16, KRT17, KRT24, KRT5, KRT6A, KRT6B, LMNB1, LY6D, LYPD3, MAL, MCM7, MKI67, MME, MNS1, MXD1, MYBL2, NBEA, NCCRP1, NPHP1, NUCB2, PDGFRB, PDZK1IP1, PHGDH, PHLDA1, PLA2G10, PLAC8, PLAUR, PLK1, POSTN, PROK2, PRSS27, PTGFR, PTGS2, PTTG1, RAC2, RAET1L, RGS2, RHCG, RRM2, S100A14, S100A2, S100A9, SBSN, SDCCAG8, SEMA5A, SLC2A3, SMIM14, SPRR1B, SPRR2A, SPRR2D, SPRR2E, SPRR2F, SPRR3, SRGN, SRM, SRPX, SSPN, STATH, SYTL2, TFF3, TMEM150C, TMEM213, TMEM231, TMPRSS11E, TMT1A, TPX2, TUBA1C, TUBB, TUBB6, TYMS, ZC3H6

Column: ALL-80-1757-s001.docx-2-Gene_Symbol
Genes (43): CAPSL, CENPF, CFAP90, CIMAP3, CIMIP1, CLCA4, CNFN, CPA4, CRCT1, EMP1, ERBB4, ERICH3, FAM81B, FOXJ1, HSD17B13, HSPB8, ID3, IL1RN, IVL, KLK7, KRT13, KRT14, KRT15, KRT5, KRT6A, KRT6B, KRTDAP, LAMB1, MKI67, MMP13, NTS, OXTR, PLAT, PROM1, RRAD, RRM2, S100A2, SERPINB4, SFN, SPINK5, SPRR1B, STMN1, TOP2A

Column: ALL-80-1757-s001.docx-6-Upstream_Regulator
Genes (81): AIMP1, C5, CCL11, CCL15, CCL2, CCL20, CCL25, CCL3, CCL5, CD40LG, CRH, CSF1, CSF2, CSF3, CX3CL1, CXCL3, CXCL8, EDN1, EPO, FASLG, FLT3LG, IFNA2, IFNB1, IFNE, IFNG, IL10, IL11, IL12B, IL13, IL15, IL17A, IL17B, IL17C, IL17D, IL17F, IL18, IL1A, IL1B, IL1RN, IL2, IL22, IL23A, IL24, IL25, IL26, IL27, IL3, IL32, IL33, IL36A, IL36B, IL36G, IL36RN, IL37, IL38, IL4, IL5, IL6, IL7, LIF, LTA, MIF, OSM, PF4, PRL, PRLH, SCGB1A1, SPP1, THPO, TIMP1, TNF, TNFSF10, TNFSF11, TNFSF12, TNFSF13B, TNFSF14, TNFSF15, VAV3, WNT1, WNT2, WNT5A

Column: ALL-80-1757-s001.docx-7-Upstream_Regulator
Genes (22): CRH, CSF2, CSF3, CXCL8, EDA, IFNG, IL10, IL13, IL17A, IL18, IL1A, IL2, IL22, IL33, IL37, IL4, IL6, OSM, PPBP, TIMP1, TNF, WNT5A

Column: ALL-80-1757-s001.docx-8-Upstream_Regulator
Genes (18): CCL5, CRH, IL11, IL13, IL17A, IL17F, IL1A, IL1B, IL32, IL33, IL4, IL6, OSM, PRL, SCGB1A1, TIMP1, TNF, TSLP

Column: ALL-80-1757-s001.docx-9-Upstream_Regulator
Genes (21): CCL2, CCL20, CRH, CSF2, EDA, GPR15LG, IL10, IL13, IL17A, IL1B, IL2, IL22, IL37, IL4, IL6, PRL, TNF, TNFSF11, TSLP, WNT1, WNT5A
